Paper: PMC6938365 (part 2 of 2)
Source: Rummagene, which extracts columns of genes from supplementary tables. Genes are given as human symbols even where the study used another organism, and not in the table's order.

Column: pone.0226733.s016.xlsx-TLE-4_TXT-Matching_Genes
Caption: found that cluster M-4 was highly enriched for genes controlling cytokine interactions and immunity (**S10 Table**)  Ontological analysis of the human M-4 inflammatory module in Human TLE.Reactome output for genes comprising the M-4 module highlights terms such as ‘Immune Function’ and ‘Interferon signaling’.(XLSX)  Click here for additional data file
Genes (19): PECAM1 CSF2RA IFI27 PAG1 CCL2 C3 COL8A1 IRF1 TAP1 ITGAX IFIH1 ITGB1 C1QC APBB1IP GPR17 C1S DOCK8 IRF7 CD3D

Column: pone.0226733.s016.xlsx-TLE-4_TXT-Unnamed_7
Genes (24): PSMB9 CCL5 APBB1IP IFITM1 PLOD1 CD3D CXCL2 FOS WDR1 FCER1G IRF7 PECAM1 C1QC PTPN6 CFD CTSC CD74 ANXA1 GPR17 IFI27 CFB TIMP1 MX2 C2

Column: pone.0226733.s016.xlsx-TLE-4_TXT-Unnamed_8
Genes (24): IFI27 FCER1G TIMP1 CX3CR1 ITGAX LY96 FYN CCL5 C1QB COLGALT1 PROS1 C1QC MX2 CSK MX1 MAP3K1 ITGB2 GPER1 HCST CFD PSMB10 STAT1 CXCL2 PLOD1

Column: pone.0226733.s016.xlsx-TLE-4_TXT-Unnamed_9
Genes (24): MX1 CFB CCL5 IFIT3 SERPINA1 IRF5 PROS1 PSME2 ADORA3 PLCG2 PSMB10 GPER1 COLGALT1 ITGB2 UBE2L6 IRF1 MAP3K1 TYROBP CD34 DOCK2 C1QB PDYN COL1A2 C1QA

Column: pone.0226733.s016.xlsx-TLE-4_TXT-Unnamed_10
Genes (22): CCR1 TNFAIP3 SHC1 CX3CR1 ITGAV SERPING1 PLCG2 B2M GBP2 VCL APBB1IP ADORA3 COL1A1 CCL19 C1QB SLC7A7 COL4A1 C1QA COL1A2 UBE2L6 IFIT2 PAG1

Column: pone.0226733.s016.xlsx-TLE-4_TXT-Unnamed_11
Genes (22): COL4A1 CDKN1A PLCG2 SRGN LAMA5 OLR1 CFD GBP1 CCR1 C1S CCL5 COL1A1 PSME1 VWF TNFAIP3 STAT1 UBE2L6 C5AR1 B2M C1QA CD58 CD34

Column: pone.0226733.s016.xlsx-TLE-4_TXT-Unnamed_12
Genes (21): COL1A1 FCGR1A PCOLCE PROS1 SERPINE1 C3 CD14 SLC7A7 UNC93B1 CD34 C1S OAS1 CSK C5AR1 RGS20 CXCR4 GPER1 CYBB UBA7 IRF8 AKAP13

Column: pone.0226733.s016.xlsx-TLE-4_TXT-Unnamed_13
Genes (22): HERC5 PCOLCE PECAM1 B2M TYROBP CNPY3 CAP1 LY86 C3 C3AR1 COL3A1 MKRN1 IFIT3 C2 OAS3 CXCL10 FPR1 PRKCD COL1A2 FCGR1A ITGA5 CD58

Column: pone.0226733.s016.xlsx-TLE-4_TXT-Unnamed_14
Genes (23): ITGA5 ARHGAP4 TLR7 CXCL12 P2RY13 COL6A3 OXTR GBP4 IL1A PLCG2 IFIT2 HBB RNF135 COL3A1 FYN LILRB4 THBS1 C2 CYBA MAP3K1 CFB OAS2 FCER1G

Column: pone.0226733.s016.xlsx-TLE-4_TXT-Unnamed_15
Genes (22): CSK IFIT3 SERPINH1 CFB RGS1 FADD NUP62 TLR5 MAP3K1 COL6A3 PLCG2 ICAM3 IFITM3 TNFRSF14 P2RY13 ITGAV OAS1 CXCL16 CCL19 PROS1 RGS20 PFN1

Column: pone.0226733.s016.xlsx-TLE-4_TXT-Unnamed_16
Genes (18): SERPING1 OAS2 UNC93B1 CARD9 CCR1 SERPINH1 IFITM2 IFIT2 FCGR1A P2RY13 FYN ICAM2 THBS1 OAS3 ITGA5 CXCR4 CRTAP STAT1

Column: pone.0226733.s016.xlsx-TLE-4_TXT-Unnamed_17
Genes (19): SRGN C3 OAS2 CNPY3 IFITM1 CXCR4 ICAM3 PSMB8 C5AR1 CRTAP CTSL B2M P2RY13 OAS1 CAP1 STAT3 FCGR1A ITGAV HCST

Column: pone.0226733.s016.xlsx-TLE-4_TXT-Unnamed_18
Genes (18): OAS3 THBS1 STAT1 CXCR4 SLC16A3 C3 RNF135 DCTN5 CNPY3 ANXA1 IRAK1 SEC61A1 RGS1 ICAM2 SERPINE1 CD8A VWF GBP2

Column: pone.0226733.s016.xlsx-TLE-4_TXT-Unnamed_19
Genes (17): PDYN CD3D FYN PRKCH IRF9 OAS2 IFI35 C3 ANXA1 COL4A1 CAV1 FADD BTK PLEK ITGB1 CXCR4 FYB1

Column: pone.0226733.s016.xlsx-TLE-4_TXT-Unnamed_20
Genes (16): IRAK1 OAS1 IFITM3 LILRB4 LY86 PECAM1 RAC2 CXCL10 C3 PDYN SERPINE1 MERTK FPR1 IFNGR1 IRF1 COL1A1

Column: pone.0226733.s016.xlsx-TLE-4_TXT-Unnamed_21
Genes (15): CXCL10 ANXA1 IFITM3 C2 TYROBP COL1A1 FPR1 PTPN6 FCER1G SHC1 FCGR1A IFITM2 C3AR1 OAS3 SPP1

Column: pone.0226733.s016.xlsx-TLE-4_TXT-Unnamed_22
Genes (12): IRAK1 IFITM1 OAS2 COL1A2 PRKCH PTPN6 IFITM2 VWF XAF1 CXCL10 WDR1 CXCL12

Column: pone.0226733.s016.xlsx-TLE-4_TXT-Unnamed_23
Genes (12): CASP1 RAC2 ESAM GBP2 FOS IFITM1 SERPINA1 IRF7 FYN CXCL12 CXCL16 SHC1

Column: pone.0226733.s016.xlsx-TLE-4_TXT-Unnamed_24
Genes (12): CXCL2 CAP1 CXCL16 SHC1 IRF5 VCL PDYN CD86 GBP1 IRAK1 IRF1 PTPN6

Column: pone.0226733.s016.xlsx-TLE-4_TXT-Unnamed_25
Genes (13): PRKCD IRF9 UBA7 CX3CR1 FGR IFITM3 CXCL2 ICAM3 CAV1 IFI35 CTSA CCL19 FGD3

Column: pone.0226733.s016.xlsx-TLE-4_TXT-Unnamed_26
Genes (12): HERC5 IFITM2 ICAM2 FGD2 RGS18 PRKCD CX3CR1 ITPR3 THBS1 CCL19 IFI35 IRF8

Column: pone.0226733.s016.xlsx-TLE-4_TXT-Unnamed_27
Genes (12): RGS19 OXTR FPR1 PSMB8 PLEK SIPA1 PLAUR IFITM1 PYCARD GBP4 CTSD CCL19

Column: pone.0226733.s016.xlsx-TLE-4_TXT-Unnamed_28
Genes (9): C3 ISG20 SHC1 PRKCD CFD LY96 GNG5 PDE5A UBA7

Column: pone.0226733.s016.xlsx-TLE-4_TXT-Unnamed_29
Genes (9): OXTR ITGB1 SQSTM1 RHOC CASP4 PFN1 C3AR1 XAF1 HERC5

Column: pone.0226733.s016.xlsx-TLE-4_TXT-Unnamed_30
Genes (8): PRKCH IRF1 ITPR3 GNG5 IFITM1 SOCS2 IRF7 GBP2

Column: pone.0226733.s016.xlsx-TLE-4_TXT-Unnamed_31
Genes (7): ITGB2 COL1A2 PTPN6 C1QC GBP1 C3AR1 CASP1

Column: pone.0226733.s016.xlsx-TLE-4_TXT-Unnamed_32
Genes (8): C1QB COL1A1 CXCL12 IFI35 SHC1 CFD XAF1 RAC2

Column: pone.0226733.s016.xlsx-TLE-4_TXT-Unnamed_33
Genes (8): IRF1 C1QC CSK CXCL16 SHC1 VWF IRF7 C1QA

Column: pone.0226733.s016.xlsx-TLE-4_TXT-Unnamed_34
Genes (7): CXCL2 C1QB CTSA GBP4 TLR7 CSK IRF5

Column: pone.0226733.s016.xlsx-TLE-4_TXT-Unnamed_35
Genes (7): C1QA CCL19 TLR5 UBA7 SERPINA1 IRF9 CTSC

Column: pone.0226733.s016.xlsx-TLE-4_TXT-Unnamed_36
Genes (6): HERC5 CD3D CTSD VCL RGS18 IRF8

Column: pone.0226733.s016.xlsx-TLE-4_TXT-Unnamed_37
Genes (7): PSME1 NUP62 CD14 RGS19 CSF2RA NUP37 PRKCD

Column: pone.0226733.s016.xlsx-TLE-4_TXT-Unnamed_38
Genes (7): HCK CDKN1A PSMB8 PLAU GNG5 CYBB CTSL

Column: pone.0226733.s016.xlsx-TLE-4_TXT-Unnamed_39
Genes (7): PLAT ISG20 OXTR UBA7 MX2 PTPN6 TLR7

Column: pone.0226733.s016.xlsx-TLE-4_TXT-Unnamed_40
Genes (6): EIF4A1 IL1RN SH2B3 MX1 TLR5 CYBA

Column: pone.0226733.s016.xlsx-TLE-4_TXT-Unnamed_41
Genes (6): CD8A MERTK XAF1 UBE2L6 C1S IFNGR1

Column: pone.0226733.s012.xls-Summary-Factor
Caption: showed that EZH2 targets were the most enriched in all 3 days (Fig 2D–2F, **S6**)  Factor analyses for genes down-regulated at 1d post SE.The Argument of Dsup, Uq, Ub, tail ratio (Uq/Ur), raw p, Benjamini-Hochberg corrected p, and final score are listed for all factors analyzed that were not triaged according to the criteria listed in Methods.(XLS)  Click here for additional data file
Genes (29): ZNF217 FOSL2 IKZF1 MBD4 GATA3 SUPT20H ZZZ3 NANOG STAT3 MAFF POU5F1 SMC3 FOSL1 ESR1 PRDM1 BDP1 GATA2 RAD21 FOXA1 SUZ12 CTCF EZH2 MAFK HNF4A CTBP2 HNF4G BATF FOXA2 BCL11A

Column: pone.0226733.s015.xlsx-Summary-Factor
Caption: 16.0, FDR = 2.8x10-19 (Fig 3A). The other factors preferentially binding M-1 (Fig 3B, **S9 Table**)  Factor analyses for genes comprising the M-1 module in human Temporal Lobe Epilepsy.The Argument of Dsup, Uq, Ub, tail ratio (Uq/Ur), raw p, Benjamini-Hochberg corrected p, and final score are listed for all factors analyzed that were not triaged according to the criteria listed in Methods.(XLSX)  Click here for additional data file
Genes (27): POU5F1 ZNF217 SMARCB1 ZNF143 ZEB1 ESR1 SUZ12 ZNF263 FOSL1 EZH2 MYC POLR3G NANOG BACH1 BDP1 RAD21 GATA2 GATA1 CTCF ZZZ3 SMC3 CTCFL BRF1 REST SIN3A ZNF274 CTBP2

Column: pone.0226733.s011.xls-Summary-Factor
Caption: with EZH2 being the highest scoring (FDR = 2.8x10-24, Score = 12.4) (Fig 2B, **S5 Table**)  Factor analysis for genes down-regulated at 1d and were still down-regulated at 10d.The Argument of Dsup, Uq, Ub, tail ratio (Uq/Ur), raw p, Benjamini-Hochberg corrected p, and final score are listed for all factors analyzed that were not triaged according to the criteria listed in Methods.(XLS)  Click here for additional data file
Genes (28): CEBPB SMC3 ZNF217 ESR1 RAD21 GATA3 MAFF PRDM1 FOSL2 SIRT6 EZH2 CTCF MYC STAT3 NR3C1 MAFK IKZF1 BDP1 BATF GATA2 SUZ12 CTBP2 HDAC8 NANOG SUPT20H BCL11A POU5F1 SPI1

Column: pone.0226733.s019.txt--Day3_Down_2SD
Caption: Target genes of factors associated with down-regulated genes at d3 post SE.Genes with Chip values greater than the Argument of Dsup are listed below their cognate Factor.(TXT)  Click here for additional data file
Genes (145): PTPRN2 FMNL1 ANKRD27 EXTL1 AP1S2 GABRA5 NRIP1 SLC22A3 CARTPT NECTIN1 ADK RNF182 RASD1 EFNB3 PKIB OSBPL3 CPNE4 CALB1 HPCA RREB1 PTPRD CYP46A1 CDH8 C1QL3 SNTG2 TPD52L1 RASD2 EFTUD2 ARHGEF3 ZBTB34 NOG CDC42EP3 DACT2 SLC35F4 MTUS2 LRIG1 NTNG1 TMT1A ETV1 TAFA1 JUN GRB14 PHKB CPNE6 GPR37 PDYN RAB26 CCDC85C BOC PWWP3B LINGO2 GZMM MTMR12 ITPR1 ARRDC2 FGFBP3 GABRD GREM1 SPARCL1 TNXB ARG1 B3GAT2 SLC6A1 ADAM11 PLSCR1 TSPYL2 CDKN1C SLC66A2 CDC42EP4 CDH11 MTHFD1L GDF10 B3GALT5 CSGALNACT2 FST IL6R TFRC AJAP1 WNT4 PLK5 COL25A1 TUT1 GPC3 VSNL1 CDH12 SORL1 PTGDS ROBO3 WIF1 MSRB3 ICAM5 DAPK1 FAT1 BCL6 NR4A3 FRZB SMARCA2 KLHL4 WNT9A KDM7A SLC2A13 ITGA11 NTF3 MAL2 ADRA1D SCN4B KLHL14 LRRTM1 NTM PLCH1 EPHA5 HNRNPM MEOX2 TUBA4A CRIM1 FXYD7 CRTAC1 KHDRBS2 ALCAM IGSF11 KIRREL3 DPYD HOMER1 IQGAP2 CTH ADCY8 SLC4A11 PPP1R1B RNF32 NBL1 RALYL CDH13 LIN7B CALY TBC1D8B AGT EXPH5 FAM43A PLCH2 PLEKHG3 MRO MINDY3 SIDT1 PIP5K1B NHLH1

Column: pone.0226733.s019.txt--EZH2
Genes (105): TUBA4A PLEKHG3 PTPRD NTF3 LRIG1 SLC6A1 ARHGEF3 RALYL KLHL14 JUN MAL2 MEOX2 BOC B3GAT2 ITPR1 FAT1 CDH11 RASD2 IQGAP2 PTPRN2 IGSF11 FAM43A ICAM5 CDH13 ANKRD27 ADCY8 NR4A3 IL6R COL25A1 EFNB3 OSBPL3 HOMER1 TNXB GABRD GREM1 CDKN1C KDM7A LINGO2 NBL1 DACT2 GPR37 FMNL1 EXPH5 RNF182 CDH8 HPCA SLC35F4 AJAP1 CDC42EP3 CCDC85C SLC22A3 NOG PLK5 C1QL3 ADRA1D NTNG1 LRRTM1 CPNE6 WNT9A PTGDS PDYN GDF10 B3GALT5 ITGA11 CALB1 WIF1 CRTAC1 GPC3 MTUS2 FRZB FXYD7 VSNL1 AGT NECTIN1 KIRREL3 MSRB3 EXTL1 CRIM1 PPP1R1B SCN4B PLCH2 BCL6 CALY ROBO3 NTM PIP5K1B SLC4A11 ADAM11 DAPK1 WNT4 PKIB SORL1 EPHA5 CYP46A1 RASD1 SLC66A2 CPNE4 FST CDC42EP4 SNTG2 GABRA5 CDH12 NRIP1 SIDT1 SMARCA2

Column: pone.0226733.s019.txt--RAD21
Genes (92): CTH SORL1 GABRA5 DPYD OSBPL3 TNXB HOMER1 ARRDC2 VSNL1 ALCAM ITGA11 RASD1 PTPRN2 JUN KIRREL3 WNT9A BOC GDF10 LRIG1 SLC66A2 NECTIN1 CYP46A1 DAPK1 MTMR12 AJAP1 FAT1 BCL6 KHDRBS2 MTUS2 SIDT1 MTHFD1L NTM COL25A1 LRRTM1 CDH8 GRB14 TSPYL2 NOG FRZB CPNE4 PIP5K1B FGFBP3 WNT4 SCN4B CRIM1 NR4A3 CCDC85C ADAM11 FAM43A CRTAC1 SNTG2 CDH11 ADCY8 NHLH1 CDKN1C ITPR1 PKIB AGT EFTUD2 ADK WIF1 RNF32 EXTL1 KDM7A CDH13 NTNG1 LINGO2 PTPRD ADRA1D NBL1 SLC22A3 RREB1 IGSF11 NTF3 FST CALY SLC2A13 CDH12 PPP1R1B GZMM MRO SMARCA2 GPC3 FMNL1 MSRB3 ARHGEF3 KLHL14 PTGDS IQGAP2 TFRC RALYL B3GAT2

Column: pone.0226733.s019.txt--SUZ12
Genes (35): CALY GREM1 SLC6A1 PTGDS ANKRD27 SLC66A2 KIRREL3 IGSF11 TUBA4A NTM CDH13 FAM43A PTPRN2 MEOX2 CRTAC1 ITGA11 CDH11 PLK5 PIP5K1B LRRTM1 SIDT1 FRZB ROBO3 MTUS2 JUN SLC22A3 SLC4A11 PLCH2 B3GAT2 SMARCA2 NR4A3 SNTG2 DAPK1 ADCY8 NTF3

Column: pone.0226733.s019.txt--CTBP2
Genes (62): CCDC85C FAT1 PTPRD NECTIN1 NBL1 IQGAP2 FGFBP3 FAM43A FRZB AJAP1 FST TPD52L1 MSRB3 SCN4B BCL6 CRTAC1 GREM1 COL25A1 EPHA5 RREB1 ADK TUBA4A NTNG1 ROBO3 WNT9A NTF3 WIF1 BOC KLHL14 CDH11 ADCY8 SLC35F4 CPNE4 KIRREL3 JUN FXYD7 SLC2A13 RAB26 PTPRN2 SLC4A11 HOMER1 PPP1R1B LRIG1 LIN7B NOG PLEKHG3 SORL1 WNT4 CRIM1 PLSCR1 B3GALT5 SNTG2 CYP46A1 MTUS2 PIP5K1B KDM7A NR4A3 NTM C1QL3 VSNL1 IGSF11 NHLH1

Column: pone.0226733.s019.txt--MAFK
Genes (89): RALYL SLC22A3 AJAP1 IL6R CRTAC1 CPNE6 CCDC85C NRIP1 NECTIN1 PLK5 ZBTB34 RREB1 GPC3 DPYD DAPK1 CDH11 KDM7A HOMER1 CDH8 TUBA4A HNRNPM ANKRD27 RNF182 NTM GPR37 SIDT1 MTUS2 B3GAT2 SLC66A2 FGFBP3 IGSF11 PTPRD RASD2 SORL1 ARHGEF3 ADCY8 ARG1 CRIM1 MTHFD1L ITGA11 MTMR12 CTH ALCAM PIP5K1B SMARCA2 JUN SNTG2 MRO RNF32 CDKN1C MEOX2 CDH13 DACT2 ADK NR4A3 OSBPL3 CDH12 IQGAP2 PHKB LINGO2 TAFA1 SPARCL1 TFRC PLSCR1 PLCH1 FAT1 GRB14 LRIG1 CSGALNACT2 PKIB EFTUD2 EPHA5 EXPH5 ITPR1 PTPRN2 SLC35F4 KIRREL3 WNT4 CALB1 KLHL14 FRZB KHDRBS2 TPD52L1 NTNG1 CPNE4 BOC COL25A1 SLC2A13 VSNL1

Column: pone.0226733.s019.txt--CTCF
Genes (61): CRIM1 DAPK1 EFTUD2 FAT1 NTM SCN4B SNTG2 NHLH1 ADCY8 CRTAC1 RAB26 MTHFD1L ADRA1D KDM7A MRO GPC3 TPD52L1 CDKN1C TFRC PIP5K1B BOC HPCA KIRREL3 MTMR12 ITGA11 KLHL14 TNXB CPNE4 MTUS2 PTPRN2 TUT1 PKIB PPP1R1B CCDC85C RALYL ITPR1 CYP46A1 CDH11 LRIG1 EXTL1 NECTIN1 AJAP1 IQGAP2 SIDT1 FAM43A GRB14 PTPRD ZBTB34 SLC22A3 WNT4 FMNL1 RREB1 ARRDC2 OSBPL3 CDH13 B3GAT2 BCL6 NOG SLC2A13 ADAM11 GDF10

Column: pone.0226733.s019.txt--SMC3
Genes (80): ALCAM HOMER1 ARRDC2 SLC2A13 ADK ITGA11 GPC3 VSNL1 PTPRD B3GAT2 PTPRN2 NTM MSRB3 LRIG1 MRO IGSF11 CRIM1 ANKRD27 FXYD7 IQGAP2 BOC TSPYL2 FST TNXB ADAM11 FAT1 CDH8 GDF10 NOG PIP5K1B FAM43A TUT1 PPP1R1B JUN SLC22A3 CCDC85C NTNG1 NECTIN1 NHLH1 CDH11 MTHFD1L WNT9A KLHL14 PLCH1 RREB1 SORL1 CDKN1C CDH13 SCN4B TPD52L1 DPYD BCL6 FGFBP3 EFTUD2 PKIB DAPK1 OSBPL3 COL25A1 CYP46A1 CALY CRTAC1 ARHGEF3 MTMR12 CDH12 IL6R RASD1 CPNE4 RALYL KIRREL3 MTUS2 GRB14 KLHL4 TFRC KDM7A ITPR1 FMNL1 SIDT1 EXTL1 ADCY8 WNT4

Column: pone.0226733.s019.txt--MAFF
Genes (76): BCL6 RREB1 CSGALNACT2 SLC35F4 SLC2A13 RALYL CRTAC1 NTNG1 ARHGEF3 RASD2 KIRREL3 GPR37 HOMER1 DACT2 LRIG1 BOC SNTG2 CDH13 MRO SORL1 KLHL14 NTM SLC66A2 CRIM1 CDH8 SPARCL1 KDM7A KHDRBS2 ADRA1D CTH COL25A1 EPHA5 PIP5K1B SIDT1 FRZB FAT1 DPYD PKIB CALB1 CDH12 ITGA11 TAFA1 CPNE4 DAPK1 SLC22A3 NRIP1 PTPRD CPNE6 MTHFD1L GPC3 OSBPL3 IQGAP2 ANKRD27 ARG1 MTMR12 KLHL4 TPD52L1 PTPRN2 ALCAM RNF32 MTUS2 ITPR1 ADK IL6R ADCY8 VSNL1 RNF182 SMARCA2 LINGO2 MEOX2 JUN IGSF11 PLCH1 PHKB PLK5 TFRC

Column: pone.0226733.s019.txt--GATA2
Genes (56): TPD52L1 AJAP1 KIRREL3 ITGA11 SLC2A13 PKIB FMNL1 PLCH2 ARHGEF3 CPNE4 PTPRN2 GPC3 ADK CRIM1 LINGO2 KDM7A DAPK1 TMT1A CDC42EP3 IQGAP2 CDH8 CDH13 TUT1 KLHL14 ARRDC2 LRIG1 CRTAC1 DPYD NTM TFRC OSBPL3 ADAM11 RREB1 EPHA5 ANKRD27 GRB14 GABRA5 PHKB COL25A1 MINDY3 MTUS2 SLC35F4 SIDT1 RNF32 ADCY8 PIP5K1B IL6R HOMER1 EXPH5 ITPR1 MTHFD1L SNTG2 ETV1 CDC42EP4 NTNG1 PTPRD

Column: pone.0226733.s019.txt--POU5F1
Genes (26): CDH13 TUT1 B3GALT5 DAPK1 SMARCA2 FAT1 ADK EFTUD2 NTM PTPRD NR4A3 MTUS2 PIP5K1B GABRA5 NRIP1 PTPRN2 KLHL14 CDH12 SNTG2 LRIG1 CRTAC1 SLC2A13 CPNE4 AJAP1 GPC3 CDC42EP3

Column: pone.0226733.s019.txt--NANOG
Genes (38): NRIP1 TUT1 CDH13 SLC2A13 IQGAP2 PTPRN2 TFRC B3GAT2 MTHFD1L CDH12 LRIG1 KIRREL3 EPHA5 ARHGEF3 NTNG1 B3GALT5 NTM FAT1 CPNE4 CCDC85C GPC3 SMARCA2 AJAP1 PTPRD EFTUD2 SLC35F4 CDC42EP3 ADK FAM43A COL25A1 PLEKHG3 CDH8 LINGO2 HPCA CDC42EP4 PIP5K1B RALYL MTUS2

Column: pone.0226733.s019.txt--ESR1
Genes (71): MSRB3 NTNG1 NTM CALY BCL6 CCDC85C ARHGEF3 MTMR12 ETV1 SORL1 AJAP1 CDC42EP3 B3GALT5 KLHL14 PIP5K1B TMT1A FAT1 MINDY3 RAB26 BOC ARRDC2 IQGAP2 FST MAL2 TPD52L1 RREB1 COL25A1 NECTIN1 PTPRD CRIM1 EXPH5 PKIB KHDRBS2 OSBPL3 SCN4B RALYL ITPR1 LRIG1 ROBO3 TNXB MTUS2 MTHFD1L SIDT1 ADK WNT9A SLC4A11 PPP1R1B EFNB3 LINGO2 NR4A3 PTGDS PTPRN2 CDC42EP4 DACT2 GRB14 IGSF11 NRIP1 DPYD NTF3 NBL1 HNRNPM IL6R CPNE4 EPHA5 FGFBP3 AGT FRZB CDH13 EFTUD2 ALCAM PLEKHG3

Column: pone.0226733.s014.xls-Summary-Factor
Caption: showed that EZH2 targets were the most enriched in all 3 days (Fig 2D–2F, S6–**S8**)  Factor analyses for genes down-regulated at 10d post SE.The Argument of Dsup, Uq, Ub, tail ratio (Uq/Ur), raw p, Benjamini-Hochberg corrected p, and final score are listed for all factors analyzed that were not triaged according to the criteria listed in Methods.(XLS)  Click here for additional data file
Genes (37): BDP1 RAD21 FOSL2 POLR3G GATA3 NANOG BATF SMC3 HDAC8 ZZZ3 IKZF1 FOSL1 BACH1 CTCFL ZNF274 NR3C1 HNF4A SUPT20H HNF4G MAFK ZNF263 SMARCC1 BCL11A POU5F1 EZH2 PRDM1 FOXA2 ESR1 STAT3 GATA2 CTBP2 SUZ12 CTCF MAFF SMARCC2 MYC ZNF217

Column: pone.0226733.s010.xls-Summary-Factor
Caption: signals in the input list compared to the 9614 expressed genes (FDR<5%) (Fig 2A, **S4 Table**)  Factor analysis for genes up-regulated at 1d and were still up-regulated at 10d.The Argument of Dsup, Uq, Ub, tail ratio (Uq/Ur), raw p, Benjamini-Hochberg corrected p, and final score are listed for all factors analyzed that were not triaged according to the criteria listed in Methods.(XLS)  Click here for additional data file
Genes (41): TCF7L2 HNF4A JUN PRDM1 STAT1 SMARCC2 EBF1 SUPT20H EZH2 HNF4G CTCF BRF2 NR3C1 STAT3 FOS POLR3A TFAP2A MAFK TCF12 BCL11A TEAD4 SMARCC1 BATF SMARCA4 ZNF217 MEF2C NELFE JUND MAFF POU5F1 JUNB TFAP2C RAD21 IKZF1 FOSL1 GATA2 CTBP2 CEBPB FOSL2 SMC3 SUZ12
